Source: Rummagene, which extracts columns of genes from supplementary tables. Genes are given as human symbols even where the study used another organism, and not in the table's order.

Genes (16): BDNF CCL2 CCL5 CD274 GRN HMGA1 IL6 LCN2 MT-CO2 NODAL PGF PLAUR SAA1 SLIT3 THBS1 VPS11
Column: ijms-24-02100.nxml--Cytokines
Caption: Extracellular vesicles (EVs) (**Table 4**)  Other Proteins of the TNBC SecretomeProteinANXA2BCAP31CD151IL-3RαITGB4SPANXB1TSPAN11UCHL1Peptide HormonesFSTPENKMetabolic ProteinsENO1GAPDHLDHALDHBLPATXNIP

Genes (13): APLP2 APP CTSD CTSZ GGH PCSK9 PI3 PLAT PLAU PLG SERPINE1 TIMP1 TIMP2
Column: ijms-24-02100.nxml--Protein
Caption: Extracellular vesicles (EVs) (**Table 4**)  Other Proteins of the TNBC SecretomeProteinANXA2BCAP31CD151IL-3RαITGB4SPANXB1TSPAN11UCHL1Peptide HormonesFSTPENKMetabolic ProteinsENO1GAPDHLDHALDHBLPATXNIP

Genes (15): ANXA2 BCAP31 CD151 ENO1 FST GAPDH ITGB4 LDHA LDHB LPA PENK SPANXB1 TSPAN11 TXNIP UCHL1
Column: ijms-24-02100.nxml--Membrane_and_Extracellular_Vesicle_Proteins
Caption: Extracellular vesicles (EVs) (**Table 4**)  Other Proteins of the TNBC SecretomeProteinANXA2BCAP31CD151IL-3RαITGB4SPANXB1TSPAN11UCHL1Peptide HormonesFSTPENKMetabolic ProteinsENO1GAPDHLDHALDHBLPATXNIP

Paper: PMC9916912
